Paper: PMC7578863
Source: Rummagene, which extracts columns of genes from supplementary tables. Genes are given as human symbols even where the study used another organism, and not in the table's order.

Column: JCMM-24-12188-s002.docx-3-Gene_Symbol
Caption: Tables S1‐S5  Click here for additional data file
Genes (41): ADCK2, AKT1, AKT3, ANKK1, BRD3, CAMK2D, CAMKV, CDC42BPA, CDC42BPG, CDK8, CDK9, CKS1B, CSK, EPHA1, EPHA10, ERBB4, FLT3, GRK4, GSK3A, GSK3B, ITK, MAP3K4, MAPK1, MAPK13, MAPK15, MAPK4, MAST4, MLKL, MYO3A, NRK, NTRK3, NUAK1, PDPK1, PHKA1, RET, ROCK2, RPS6KA1, SGK3, STK16, STK17B, YES1
